Paper: PMC9482770
Gene lists read by software from the paper's tables and supplementary files (Rummagene). Names were converted to human gene symbols, whatever the organism studied; row order is not kept.

Column: peerj-10-14025-s006.xlsx-Fig_4_raw_data-Unnamed_10
Caption: Raw data for Figures 4, 5, Table 1  Click here for additional data file
Genes (8): CRYBG1 KLF6 MMP11 SDCBP ST13 ST14 ST18 ST7
